Paper: PMC5565696
Gene lists read by software from the paper's tables and supplementary files (Rummagene). Names were converted to human gene symbols, whatever the organism studied; row order is not kept.

Column: v1.xml-Table_1-Human_gene
Genes (6): GSDMB, PJVK, GSDME, GSDMA, GSDMC, GSDMD
